Gene lists read by software from the paper's tables and supplementary files (Rummagene). Names were converted to human gene symbols, whatever the organism studied; row order is not kept.

Genes (10): GCLC, GCLM, GPX2, GSTA4, GSTM2, GSTP1, HMOX1, NQO1, PRDX1, TXNRD1
Column: antioxidants-12-00475.nxml--Gene_Symbol
Caption: from Integrated DNA Technologies, Coralville, IA, USA used in the study are shown in **Table 1**  The genes and primers for qPCR studiesβ-ActinNRF2NQO1HMOX1GCLCGCLMTXNRD1PRDX1GPX2GSTP1GSTM2GSTA4G6PDX

Paper: PMC9951879
